Paper: PMC12089344
Gene lists read by software from the paper's tables and supplementary files (Rummagene). Names were converted to human gene symbols, whatever the organism studied; row order is not kept.

Column: 41467_2025_59991_MOESM1_ESM.pdf-13-Unnamed_1
Genes (19): DGCR2, DLGAP1, DPP10, FMN1, GET1-SH3BGR, GPHN, INSR, LINGO2, LRRC4C, MAGI2, MGAT4C, MYO16, NKAIN2, PLCB1, RBFOX1, RBMS3, SHISA6, TENM2, VPS13B

Column: 41467_2025_59991_MOESM1_ESM.pdf-13-Unnamed_3
Genes (18): ABLIM1, AFG2A, CCDC102B, CFDP1, DCDC1, DHRS7B, ELMO1, FBXL7, KCNS3, LPP, NLRP4, PLD5, RALGAPB, SLC24A2, SOS2, TNFRSF19, TRPM7, ZDHHC14
